Source: Rummagene, which extracts columns of genes from supplementary tables. Genes are given as human symbols even where the study used another organism, and not in the table's order.

Genes (261): AARSD1, ABHD16A, ADAM15, ADAP1, ADGB, ADO, AGAP2, AGBL2, AGBL4, AGER, AGPAT1, AIF1, AKR1B10, APOBR, APOM, ARHGEF25, ATF6B, ATP13A1, ATP2A1, ATP6V1G2, ATXN2L, ATXN7, AVIL, B4GALNT1, BAG6, BATF3, BHLHE40, BRD8, BTNL2, C1QTNF4, C1orf141, C1orf52, C2, C4A, C4B, C6orf15, C6orf47, CARD9, CCDC122, CCDC63, CCHCR1, CCL18, CD19, CD300E, CDC23, CDK4, CDSN, CELF1, CFB, CLIC1, CLN3, COX19, CPLX3, CSK, CSNK2B, CTDSP2, CUX2, CXADR, CYBRD1, CYLD, CYP1A1, CYP21A2, CYP27B1, CYP2W1, CYP51A1, DDAH2, DDR1, DDX39B, DHCR7, DXO, ECH1, EEF1AKMT3, EGFL8, EGR2, EHMT2, EIF3C, ENOX1, ENTR1, FAM53C, FCRL1, FDX1, FKBP2, FKBPL, FLG2, FNBP4, GAL3ST4, GATA3, GIN1, GJB2, GMIP, GORAB, GPANK1, GPC2, GPR137, GPR88, GPSM3, GPT, HIVEP3, HLA-B, HLA-C, HLA-DOB, HLA-DPA1, HLA-DPB1, HLA-DQA1, HLA-DQA2, HLA-DQB1, HLA-DQB2, HLA-DRA, HLA-DRB1, HLA-DRB5, HNRNPL, HSPA1A, HSPA1B, HSPA1L, IFI35, IFNGR2, IFT81, IL18R1, IL18RAP, IL23R, IL27, IL33R, IRF2BPL, KBTBD4, KCNJ15, KDM3B, KIF20A, LACC1, LCTL, LILRA3, LRRK2, LSM2, LTBR, LY6G5B, LY6G5C, LY6G6C, LY6G6D, LY6G6F, MBP, MCCD1, METTL1, MICA, MICB, MITF, MPIG6B, MRPS15, MSH5, MSL1, MTCH2, MUC22, MUCL3, MUSTN1, MYBPC3, MYL2, NADSYN1, NDFIP1, NDUFS3, NELFE, NFKB1, NKAPL, NME5, NOD2, NOTCH4, NPIPB8, NR1D1, NT5DC3, NUP160, NUPR1, OAZ3, OR2L8, OSCP1, PBX2, PGBD1, PHACTR4, PLAGL1, PMPCA, POU5F1, PPIP5K2, PPT2, PRRC2A, PRRT1, PRX, PSMB8, PSMC3, PSMD6, PSORS1C1, PSORS1C2, PTGES3L, PTGES3L-AARSD1, PTPMT1, PVRIG, RABEP2, REEP2, RINL, RIPK2, RMI2, RNF5, RORC, RPL27, RUNDC1, RUNX3, SAPCD1, SERTAD1, SFMBT1, SGF29, SH2B1, SH3BP2, SHE, SIGLEC5, SKIC2, SLC29A3, SLC2A13, SLC35G1, SLC39A13, SLC44A4, SLC6A16, SLC9A4, SNX20, SPI1, SPNS1, SRC, STAG3, STIMATE, STIMATE-MUSTN1, SULT1A1, SULT1A2, TAAR5, TAP1, TAP2, TBC1D1, TCF19, TDRD10, TDRKH, TEAD2, TFEC, THOC7, TMEM229B, TNF, TNFSF15, TNFSF8, TNXB, TRIM27, TSBP1, TSFM, TSPAN5, TTC23, TUFM, UQCRQ, VARS1, VWA7, WHR1, WNT8A, ZBTB12, ZFP36L1, ZFP57, ZKSCAN3, ZKSCAN4, ZNF101, ZNF652, ZSCAN26, ZSCAN31
Column: mmc1.docx-1-Gene_sym

Paper: PMC11462173
